Paper: PMC5961823
Source: Rummagene, which extracts columns of genes from supplementary tables. Genes are given as human symbols even where the study used another organism, and not in the table's order.

Column: 2840325.nxml--Cytochrome
Caption: sources. A summary of alleles for which metabolic phenotypes were collected is presented in **Table 1**  Cytochrome alleles represented in the resulting knowledge repositoryCYP1A2CYP2B6CYP2C19CYP2C8CYP2C9CYP2D6CYP2E1CYP3A4CYP3A5CYP3A7
Genes (10): CYP1A2, CYP2B6, CYP2C19, CYP2C8, CYP2C9, CYP2D6, CYP2E1, CYP3A4, CYP3A5, CYP3A7
